Paper: PMC10861809
Gene lists read by software from the paper's tables and supplementary files (Rummagene). Names were converted to human gene symbols, whatever the organism studied; row order is not kept.

Column: jcav15p1378s2.xlsx-Table_S1-Table_S1_Genes_associated_to_fifteen_types_of_programmed_cell_death_PCD_patterns
Genes (480): LTF, ENDOG, PTHLH, ACTB, CD24, FGF2, KDR, CD44, NTF3, PRKCI, CDC25C, ACTG1, XAF1, CDH3, MAPK3, SNCG, SMAD4, PLG, FADD, CYCS, ZG16B, NOTCH3, SLC39A6, CCR7, CRYBA1, SKP2, EDA2R, MMP3, DAP3, DYNLL2, AKT2, NGF, CTTN, EDIL3, ITGA4, MTOR, CXCL14, IGF1, PAK2, HTRA2, BAX, SDCBP, SHC1, TIAM1, PAK4, MAP2K1, PIK3CG, PTK6, PTRH2, EZH2, SCRIB, PDGFRB, PPARG, TPM1, IGF1R, AR, BRCA1, AKT3, NOX4, CHEK2, MSLN, F3, STK38, SATB1, ARHGDIB, HAVCR2, RB1, MAP3K7, TLN1, RAC3, ELANE, CEACAM4, THY1, ITGA3, GLO1, ANXA5, BNIP3L, CASP9, DOCK1, QSOX1, RPS6KB1, KLF12, CD36, MMP13, PDCD6IP, SIRT3, ILK, PARP1, ITGB4, PRKACA, SLCO1B3, SP1, PRP4K, KDM3A, LGALS8, BSG, BRCA2, PRDX1, EEF1A1, CTNND1, TSG101, AFAP1L1, FN1, OCLN, SEMA7A, ANGPTL4, RBL2, EFHD2, FER, MTDH, NAT1, PBK, ETV4, TIMP1, OGT, ABHD2, SFN, PTK2B, CDC42, CASP2, VTN, BAK1, AFP, CCDC80, CXCL12, HSP90B1, HOXA10, MMP11, HMGA1, SFRP1, LATS1, XIAP, COL13A1, GSTP1, MUC1, MAPK11, ARHGEF7, ERBB2, CEBPB, BNIP3, RAD9A, BMP6, TLE5, NRAS, COL4A2, NTRK2, CDX2, RHOC, CEMIP, CFLAR, LGALS1, TNFSF10, CSK, BIRC5, LTB4R2, HRC, ADCY10, FOXA1, PPP2R2D, ITGB3, PRKCA, HMCN1, IL1RAP, CASP3, PIK3R1, IRF6, MYH9, CALR, YAP1, PLK1, PIK3C2B, PRDM1, CDKN3, BCL2, NTRK1, IL6, TSC2, ITGB5, ITGB1, RBFOX2, TGFBR3, MAPK14, IDH1, CEACAM3, EEF2K, HGF, SLC2A2, BDNF, HIF1A, BAG1, ATF4, ZEB2, PPP1R13B, PDGFB, VEGFA, S100A11, CXCL8, SIRT6, IFI27, NFE2L2, HSPB1, CRABP2, BIN1, VPS37A, DNMT1, S100A4, CDK11A, SOD2, SIK2, PTK2, TUBB3, HSPA1A, PPP2R5A, MMP9, PIK3CB, EIF2AK3, NOS2, CRYAB, FYN, PDPK1, PIK3CA, IKZF3, RIPK1, SETD2, PAK3, ITGA2, TRAF2, CDK2, CLDN1, SIRPA, LRP1, MAPK1, PRKD1, PYCARD, SLC2A1, GRHL2, CXCR4, CDKN2A, USP9X, CTNNA1, BST2, PITPNC1, NDRG1, ROCK1, MAPK10, BCL2L2, STAT3, OLFM3, LAMC2, CEACAM8, PTPN11, CEACAM6, TNFRSF1A, ATF2, LAMB3, JUP, CRIPTO, MAP3K1, PDCD4, RAC1, CTBP1, NOTCH1, ADAMTSL1, MTA1, TLR3, TPP2, C5AR1, LATS2, BLNK, GLUD1, PPP2CA, TGFB1, GKN1, EGFR, FASLG, SNAI1, IQGAP1, TNFRSF10B, DAPK1, BID, MNX1, HTRA3, LMO3, TCF7L2, CCDC178, LGALS3, XRCC5, TJP1, ANKRD13C, ELAVL1, ABL1, UBE2C, SERPINA1, SERPINB5, CENPF, GNE, RPS6KA1, KRAS, ITGA8, ONECUT1, TWIST1, CPT1A, TNC, BRMS1, AKT1, SPP1, RHOG, RAF1, MCL1, CDCP1, BAD, MAP2K2, SIRT1, CSPG4, F10, KL, SPHK1, MET, HMOX1, EZR, MUC4, PPP2R2A, TRIM31, RPS6KA3, FBLIM1, ZNF32, EPHA2, MAD2L1, NKX2-1, MGAT5, CASP8, PXN, INHBB, RHOQ, IL17A, RHOA, GSK3B, BRAF, TP73, PTGS2, PHLDA2, MDM2, EPHB6, SMAD7, S100A7, APOBEC3G, CCN2, KRT14, ID2, BCAR1, MAOA, IRX1, PCNA, ZNF304, SESN1, CEACAM5, RHOB, PRDX4, SRSF3, CCN1, PDGFRA, ARHGDIA, CCND1, DAPK2, ITGA5, PIK3R3, MAPK8, MYBBP1A, MYO5A, CLIC4, EGF, PPP2R1A, SERPINE1, CD63, PAK1, ELK1, ROR1, RANBP9, SKI, CLU, TP53, PLAU, IKBKG, CDH1, SRPX2, TP63, MYC, TFDP1, SIK1, CBL, RACK1, LCK, EDAR, ITGA6, NQO1, E2F1, PIP5K1C, LDHA, BUB1, SPINK1, ANXA2, BUB3, CDH2, ACP1, CCAR2, HTRA1, BCL2L11, UCHL1, TNFRSF12A, MERTK, DLG1, BIRC3, TAGLN, CD151, LPAR1, BAG4, BMF, ITPRIP, TLE1, ZEB1, CSNK2A1, PDK4, EHMT2, SRC, DOK2, PTPN1, NTRK3, CTNNB1, SNAI2, LAMA3, CDK11B, CLDN18, GDF2, ABHD4, SESN3, SESN2, PIK3R2, FOXO3, CDKN1B, CPEB2, USP11, PRKCQ, CASP10, SLPI, HRAS, SMARCE1, CASP6, ZBTB7A, CDKN1A, GLI2, INSR, PLAT, PLAUR, MMP2, THBS1, KIF18A, MEGF11, SPTA1, YWHAZ, FAS, BCL2L1, PIN1, RELA, PTEN, CCN6, FOXC2, CEACAM1, CDK1, ANGPTL2, MAVS, ITGAV, BCL2L15, HK2, FASN, SH3GLB1, SBSN, SPIB, CAV1, STK11, SERPINB1

Column: jcav15p1378s2.xlsx-Table_S1-Unnamed_1
Genes (192): CFLAR, PPP1R3G, TGFBR1, PGLYRP1, BIRC3, CTSD, OGT, FMR1, TNFRSF10B, AREL1, CDK9, BMI1, C6, MAPK14, TNFAIP3, CDC37, NFKBIA, PLK1, SMN2, HGF, EZH2, HSPA5, SPATA2, GSK3B, PYGM, RIGI, SQSTM1, IPMK, ANGPT2, C5, SIRT6, TIMM50, FLOT1, TRIM28, SFTPA1, SNCA, ID1, FAP, CHL1, TRIM72, DIABLO, GNLY, OTULIN, KIAA1191, CDC7, FKBP1A, NFE2L2, AVEN, TNIP3, TRADD, ESR2, IKBKB, TLR3, BBC3, HNRNPA1, SLC25A37, TNIP1, AIFM2, PITPNA, PARP1, BCL2, UCHL1, BIRC2, RB1, TRAF5, HMGB1, SIRT2, TYRO3, CASP6, TP53I3, SP1, NGFR, UVRAG, RIPK1, BID, CASP8, MTX2, STUB1, MERTK, C7, DAPK1, ZNF7, FAS, BCL2L1, TXN, ITPK1, AXL, MIF, SOAT1, METTL3, HSP90AA1, TP63, TNF, ACVR1B, TNFRSF1A, CDKN2A, RELA, CLEC7A, GSK3A, HTRA2, MTX1, NFKB1, BRD4, UBE2H, AIM2, SIRT3, FLOT2, HPRT1, PGAM5, TNFRSF10A, SGK1, XIAP, PRKN, IDO1, GJB1, PAK1, MYH9, FASLG, C9, ADAR, TRPM7, SMN1, PRKAA1, KLHDC10, USP22, TNFSF12, FNDC5, IFNB1, AIFM1, PTGES3, DNM1L, CD74, ANXA1, MLKL, CD40LG, TP53, CXCL5, PANX1, SERTAD1, AURKC, RCN1, TLR4, CASP2, MKRN1, MAP3K7, AURKA, SIRT5, PELI1, STAT3, EGR1, FNDC4, CYP3A4, SRC, UHRF1, FPR1, TRAF2, GSDMD, ATG5, MYC, TARDBP, TRPC6, CASP10, FADD, FASN, NOX4, PRKAA2, NAT2, RIPK3, PDCD6IP, CD274, TRIM24, CTSB, STING1, MEFV, MYD88, PADI4, KL, CERK, ZBP1, CDK1, CHMP4B, JUN, IL37, TNFSF10, PTEN, ZFP91, RALBP1, NAT1, CYLD, SLC39A7, IL1A, TNFRSF21

Column: jcav15p1378s2.xlsx-Table_S1-Unnamed_2
Genes (17): MAPK14, KCNMA1, PSMD14, TP53, HSP90B1, DDIT3, AIFM1, MAPK1, IGF1R, MAPK8, PDCD6IP, THBS1, HSPA4, ANXA5, USP10, CLIC1, CASP3

Column: jcav15p1378s2.xlsx-Table_S1-Unnamed_3
Genes (414): CREB3, SRSF9, POM121L12, ACSF2, NDRG1, MAPK9, BRPF1, ALOXE3, KDM5C, PEDS1, OTUB1, TFAM, IDO1, PRR5, PARP4, HMOX1, PEX2, DCAF7, ATG13, ALOX5, SELENOI, ATG16L1, JUN, MARCHF5, MEF2C, ZEB1, DHODH, ACADSB, TIMP1, METTL14, CAMKK2, NR5A2, MICU1, PPP1R13L, GABARAPL2, EMC2, SQSTM1, IDH1, AKR1C1, GLS2, BRDT, CARS1, IFNA17, FZD7, HSF1, FLT3, MIB2, SOX2, PARP6, TIMM9, OSBPL9, RICTOR, FADS1, PEX10, USP35, STK11, MPC1, PPARG, CLTRN, SMG9, CS, PROK2, MLLT1, NEDD4L, FXN, TAFAZZIN, NOX5, PTPN6, ARF6, ACSL3, LONP1, ACO1, IFNA14, VDR, SENP1, TP53, AQP8, USP7, DECR1, ULK1, IDH2, MAP1LC3A, CHP1, IFNA4, ISCU, ATF3, CD44, TRIM21, PLA2G6, KLHDC3, TFR2, CPEB1, FAR1, TRIB2, SREBF1, PARP12, MAPKAP1, GJA1, NRAS, IFNA10, MAPK1, TOR2A, SLC39A14, FOXO4, PEX6, KDM5A, NFS1, AGPS, RPTOR, SLC1A5, MYB, TGFBR1, TLR4, PIK3CA, IFNG, PARP9, SRC, ALOX15, CHMP5, DAZAP1, ZFP36, NCOA4, CHMP6, FANCD2, RELA, SMPD1, PRKAA2, BECN1, ATG3, AQP3, PGD, SLC7A11, NCOA3, TBK1, MTDH, BRD7, CCDC6, ELAVL1, CYP4F8, SLC3A2, KLF2, EGFR, PGRMC1, WIPI1, GALNT14, DDR2, YAP1, CREB1, ACSL1, HSPB1, TRIM26, SIRT6, TP63, SLC16A1, CDCA3, CAV1, PDSS2, EGLN2, PML, CISD2, CYBB, P4HB, CYB5R1, EPAS1, TMBIM4, HRAS, SIAH2, ATP5MC3, NR1D1, PARP10, ANO6, RBMS1, TYRO3, NT5DC2, MAP3K14, CBS, ATF2, QSOX1, FTMT, IL1B, SAT1, DPEP1, ACVR1B, PRDX6, PTEN, CYGB, ACOT1, PLIN2, PARP11, STING1, TFRC, GSK3B, TSC1, SNCA, IFNA21, PARP1, ATG4D, PARP14, MIOX, RPL8, AKR1C3, MAP3K11, ADAM23, ASAH2, LIFR, TRIM46, MIB1, LGMN, CGAS, DNAJB6, CISD3, AMN, SIRT3, EGR1, SNX5, PANX2, PIR, PTPN18, LIG3, LAMP2, IFNA5, CIRBP, PPARD, DPP4, FH, ATM, VCP, ADIPOQ, SREBF2, NQO1, LPIN1, PIEZO1, PARP3, FTL, PAQR3, KMT2D, GSTM1, IFNA1, ALOX15B, MTCH1, ADAMTS13, LPCAT3, ABCC1, BRD4, ALOX12B, HDDC3, CDH1, NOS2, ATG5, CTSB, ELOVL5, HILPDA, GCLC, SOCS1, TMSB4X, NR1D2, AKR1C2, NUPR1, GDF15, GRIA3, WWTR1, GOT1, PANX1, PROM2, KDM3B, LYRM1, TERT, WIPI2, SNX4, MTF1, AEBP2, FTH1, NOX4, BRD2, PRKAA1, CDC25A, ATF4, BACH1, ECH1, GABARAPL1, SESN2, CISD1, KEAP1, SCP2, TXN, IFNA8, PRDX1, TNFAIP3, IREB2, FBXW7, BEX1, STAT3, RARRES2, MLST8, ABHD12, CHMP1A, VDAC2, USP11, ETV4, MT1G, PHKG2, CDKN1A, AGPAT3, HSPA5, PRKCA, HMGB1, DUOX1, GCH1, MMD, PARP16, DLD, SUV39H1, BAP1, PARK7, IFNA6, INTS2, PARP2, SIRT2, MDM2, ENPP2, AHCY, ATG7, TF, KDM4A, MUC1, NF2, CD82, SMAD7, FNDC5, PARP8, PDK4, IFNA2, MDM4, ACSL4, CDO1, MYCN, CHAC1, AR, YY1AP1, SCD, SLC40A1, GPX4, BMAL1, TGFB1, ALOX12, CFL1, EZH2, BID, SLC39A7, LCN2, MFN2, ULK2, POR, NOX3, PPARA, ALDH3A2, FABP4, ENO3, CREB5, IFNA16, MTOR, MAPK8, PEX3, IFNA13, SLC38A1, COPZ1, PHF21A, CA9, BRD3, G6PD, COX4I2, SIRT1, ABCC5, MS4A15, TFAP2A, RB1, YTHDC2, CP, NOX1, KRAS, GSTZ1, KIF20A, HELLS, AKT1S1, FURIN, SLC11A2, IL6, MGST1, DUOX2, TTPA, HIF1A, MAPK14, PARP15, LCE2C, HCAR1, NR4A1, SLC25A28, AIFM2, FGF21, FADS2, MAPK3, TMSB4Y, NFE2L2, GLRX5, KDM6B, PEBP1, IFNA7, PEX12, CDKN2A, BCAT2, NEDD4, GPAT4, AQP5, RRM2

Column: jcav15p1378s2.xlsx-Table_S1-Unnamed_4
Genes (11): DLAT, PDHA1, MTF1, PDHB, FDX1, DLD, CDKN2A, LIPT1, GLS, LIAS, SLC31A1

Column: jcav15p1378s2.xlsx-Table_S1-Unnamed_5
Genes (33): GSDME, CASP5, IL1B, AIM2, TIRAP, NLRP6, IL18, NLRP2, NOD2, ELANE, GPX4, NLRP3, NLRC4, CASP8, PYCARD, CASP9, GSDMD, CASP4, CASP3, PRKACA, CASP1, NLRP7, CASP6, GSDMB, PJVK, NLRP1, GSDMA, IL6, PLCG1, GSDMC, NOD1, SCAF11, TNF

Column: jcav15p1378s2.xlsx-Table_S1-Unnamed_6
Genes (34): CXCR3, IFNB1, EIF2AK3, HMGB1, IL1B, ENTPD1, NLRP3, IFNG, IL17A, ATG5, CD8A, LY96, HSP90AA1, BAX, IFNGR1, PIK3CA, IL6, IL17RA, TNF, CALR, IL10, PRF1, FOXP3, PDIA3, CD8B, NT5E, IFNA1, P2RX7, CASP8, MYD88, IL1R1, TLR4, CASP1, CD4

Column: jcav15p1378s2.xlsx-Table_S1-Unnamed_7
Genes (568): CTNNA1, HINT1, TP53, MSH2, SIRT1, PTPN1, SGPL1, GGCT, ANXA6, WWOX, SOD1, DYRK2, IFNG, CXCL12, GSTP1, BRCA1, MFF, CDIP1, INCA1, SERPINE1, HIP1R, AIFM1, DAPL1, TNFRSF12A, MAGEA3, IL6R, INHBB, STX4, PF4, POU4F2, SFRP2, SHISA5, GABARAP, NMT1, BCL2, EDA2R, CCK, TRADD, HMOX1, PTEN, BLOC1S2, TRAF2, FSTL1, BTK, NGF, FADD, STK4, GATA4, FGG, SRC, IFI27L2, IFI27, OPA1, YWHAQ, CASP3, GSDME, GFRAL, TFPT, GPX1, PRKRA, TMEM14A, NUPR1, PYCARD, PML, PRKCA, GNAI3, PARP2, PCGF2, BECN1, ELL3, STRADB, PERP, MPV17L, HRAS, NKX3-1, MARCHF7, FAIM, DELE1, DPF2, TGFB1, ASAH2, TYROBP, CASP5, SEPTIN4, TRAF1, MAEL, CX3CL1, GSKIP, PSME3, TGFBR1, FGA, HIC1, BMP5, RPS6KB1, TRIB3, YBX3, TNFRSF25, EPHA2, RTKN2, URI1, RPS7, LY96, TMEM109, IL4, XBP1, MAP2K5, FAIM2, KRT18, MAPK9, ABL1, ARHGEF2, CD3E, CTTN, USP28, PARK7, MAZ, HIF1A, MAPK8, PPP1CA, PRKCD, CHEK2, PDIA3, MADD, ARL6IP5, YWHAH, MMP9, HSPA1B, QARS1, E2F1, CIB1, MNT, PIAS4, RNF41, RTL10, ACAA2, CD24, CEBPB, TP53BP2, HYAL2, PARP1, SOD2, PPARD, BCL2L10, SELENOK, POLB, CSNK2A1, PRODH, SH3RF1, CD44, GNAI2, HIP1, DIDO1, MAP3K5, PELI3, FGFR1, SNAI1, DDIAS, SGPP1, DNM1L, TNFAIP3, BMP4, LGALS12, EIF2AK3, RNF34, PTPRC, CUL5, CLU, YWHAE, BCL2A1, CHAC1, SFN, BCL2L12, PAK5, BAG5, TMEM161A, TMBIM6, TAF9, TNFRSF1A, TP63, CDKN1A, RELA, FXN, APPL1, ITGAV, PIH1D1, TLR4, BCL2L2, HTRA2, DDX47, CHCHD10, FZD9, FAM162A, SSTR3, FIS1, DAP, MYBBP1A, IL1A, DAPK2, CUL4A, RB1CC1, SFRP1, JAK2, ARRB2, JMY, BBC3, TNFSF12, ZDHHC3, DNAJC10, UACA, TNFRSF10C, AKT1, CASP1, CRADD, WDR35, KRT8, UBQLN1, TLR3, IGF1, TMEM102, CD38, P4HB, POU4F1, BIRC6, PDCD6, WNT4, S100A8, SCRT2, BNIP3L, CREB3, MOAP1, IFI16, BAK1, TFDP1, CX3CR1, CSF2, CCAR2, GRINA, STK25, ITPRIP, ZNF205, DAB2IP, CREB3L1, E2F2, NONO, TMC8, UNC5B, PIK3R1, PTTG1IP, ZNF385B, FGFR3, INHBA, PTGIS, NANOS3, CFLAR, PTPMT1, SCN2A, ARMC10, DCC, CD28, HIPK1, UBB, ERN2, CUL1, HNRNPK, MUL1, AVP, ZSWIM2, CSNK2A2, IL2, RPL26, BAD, MELK, GPER1, IL19, FASTK, RRP8, SFPQ, ATF3, NHERF1, AGT, RET, TMBIM1, G0S2, GATA1, FYN, CDKN2D, DAPK1, NGFR, SHH, IL1B, CYLD, NME5, JUN, PRKN, NOG, YAP1, NOC2L, RBCK1, YWHAZ, CTH, FIGNL1, TRAF7, MCL1, PEA15, RAF1, SLC25A5, MSH6, MSX1, DDX3X, ERO1A, SKIL, MDM2, ING2, CUL3, BCL2L14, PDK1, SNW1, ENO1, EP300, ATP2A3, TXNDC12, TFDP2, PAWR, IFNB1, PRELID1, SORT1, PPP3CC, BRSK2, HSPA1A, MLLT11, ITPR1, MIF, NDUFS3, SMAD3, PHIP, TGFB2, NCK1, BMF, ZMYND11, ING5, SIAH2, BCLAF1, UBE2K, KDM1A, DIABLO, BMPR1B, STK11, HDAC1, PPM1F, PPIF, P2RX4, CASP10, PINK1, PPIA, TNFRSF10A, FGF10, RIPK3, LRRK2, TICAM2, NOX1, CRIP1, SIAH1, TRIM32, TNF, SST, YWHAG, NOL3, BCL2L1, APAF1, FBH1, BRCA2, HTT, ATM, MAPK7, CASP8, MAPK8IP1, NFATC4, CD14, PTPN2, CD27, TCF7L2, PLAGL2, RNF183, GSK3B, BIK, FAF1, S100A9, DDX5, BCL3, PTH, PRKDC, IL33, CTSC, IFI6, USP47, PDCD5, ZC3HC1, NOS3, FBXW7, CAV1, DAPK3, TPT1, KITLG, BOK, SERINC3, FGB, BDKRB2, COL2A1, PMAIP1, ZNF622, ZNF385A, IFI27L1, SGMS1, PLSCR3, PPP3R1, PSMD10, SNAI2, RB1, AR, BCL2L11, RPL11, IKBKE, NACC2, ATP2A1, ACVR1B, MAPK8IP2, MLH1, DNAJA1, SENP1, FASLG, NDUFA13, UMOD, CASP4, SP100, RPS3, CASP8AP2, TERT, DAP3, FEM1B, PDX1, RFFL, PDPK1, LTBR, EYA3, RPS27L, HERPUD1, EPO, ITGA6, CASP2, STK24, FNIP2, PIDD1, BAG3, RACK1, SLC35F6, NFE2L2, INS, PLAUR, TIMM50, AEN, BNIP3, NBN, PDCD10, CD5, TMEM117, DDIT3, PHLDA3, STK3, PRDX2, DAXX, MKNK2, CRH, GHITM, EYA4, ERN1, RIPK1, CUL2, CD70, IL12A, ACKR3, FAS, GCLM, RNF186, DDIT4, ADORA1, ACVR1, DBH, PPP1R13B, AGTR2, SRPX, CIDEB, YWHAB, GDNF, HRK, ICAM1, SIVA1, TNFRSF10B, CASP12, TM2D1, MUC1, HSPB1, UBE4B, BAG6, RHOT1, BID, VNN1, ATF4, P2RX7, TPD52L1, BCL10, HMGB2, TRAP1, CYP1B1, VDAC2, DEPTOR, GZMB, RHOT2, TNFRSF1B, EYA1, SCG2, TICAM1, LCK, AATF, PPP2R1B, ATP5IF1, EYA2, TRIAP1, HGF, HYOU1, SELENOS, BAX, PSEN1, TIMP3, FHIT, THBS1, BCAP31, TOPORS, IVNS1ABP, STYXL1, NR4A2, NCK2, PPP1R15A, PAK2, NLE1, TNFSF10, ITGAM, TP73, ITM2C, CD74, ERBB3, IL7, ERP29, BDNF, LGALS3, CASP9, CAAP1, HIPK2, DEDD2, COA8, PDK2, TRIM39, ERCC6, DEDD, TAF9B, GSK3A, IL20RA, SYVN1, PLEKHF1

Column: jcav15p1378s2.xlsx-Table_S1-Unnamed_8
Genes (365): AUP1, HERC1, MET, TSC1, NOD1, RNF41, WDFY3, USP36, HDAC6, SH3BP4, PLK2, ATP6V0A2, ATP6V1C1, ATG101, HSP90AA1, IL10, RAB39B, PRKAA1, CTTN, TIGAR, FBXW7, SIRT2, BCL2, PIM2, DEPDC5, WAC, BAG3, CSNK2A2, RUFY4, WDR81, WDR41, SMCR8, ADRA1A, DDIT3, ATP6V1H, VPS13C, HTT, RB1CC1, ACER2, KAT8, TBC1D25, DHRSX, IFNG, ATP6V1E1, RPTOR, SREBF1, FEZ2, MTOR, TAB2, FOXO3, MLST8, MAP1LC3A, KIF25, TRIM68, HSPB8, FOXO1, HTR2B, TP53INP2, PRKAG2, LAMTOR2, TRIM21, ATG2B, ADRB2, TRIB3, KLHL22, ROCK1, PIK3C3, ATP6V1D, EP300, TP53, KLHL3, DDRGK1, MTCL3, SQSTM1, ZMPSTE24, MTCL2, GATA4, PSAP, LAMTOR3, SNX6, CALCOCO2, SIRT1, LEPR, LAMP2, ATM, LEP, EXOC7, VPS26A, RAB8A, CTSA, RRAGB, WDR6, PRKAB2, TAB3, ABL1, ATP6V0D2, ZKSCAN3, GOLGA2, PTPN22, PARK7, FLCN, ATP6V0D1, DAPK2, TP53INP1, LGALS8, DNM1L, RETREG3, DRAM2, LARP1, MTMR9, ORMDL3, HMOX1, MAPT, ATP6V0C, TEX264, PRKACA, RNF5, SESN1, TSC2, TRIM22, VPS35, ZC3H12A, GAPDH, HGF, CLN3, ATP6V1A, USP13, HTRA2, IL10RA, ATP6V1G2, UCHL1, GPSM1, PINK1, SPTLC1, ATP6V1E2, MTMR8, CAPNS1, PRKD1, RALB, KEAP1, TBC1D14, DEPP1, DAPL1, TRIM65, ATP6V0E2, TMEM39A, HSPA8, EXOC4, AMBRA1, LAMTOR1, TRIM8, SPTLC2, BCL2L11, LAMP1, LRSAM1, ATP6V1G1, STK11, SESN2, C9orf72, SUPT5H, PAFAH1B2, PIK3R2, MTMR4, MAP1LC3B, EIF2AK4, GNAI3, FBXO7, TFEB, PIP4K2A, HIF1A, NPRL2, TPCN2, TOMM7, TRIM34, WDR24, TRIML1, SH3GLB1, UBA5, UFL1, RMC1, IFI16, MEFV, MFSD8, SEC22B, SVIP, SNRNP70, ATP6V0A1, QSOX1, TRIM13, PRKAA2, MID2, USP10, USP30, NLRP6, ERCC4, ULK1, TRIM6, UFM1, UBQLN2, EXOC1, BNIP3, PRKAG3, FOXK2, SNX32, PIK3CA, CAPN1, LAMP3, STBD1, TRIM38, GPR137, IRGM, CDC37, WASHC1, RRAGC, PIK3CB, GBA1, PLK3, OSBPL7, TMEM39B, RAB3GAP1, CAMKK2, WIPI2, FBXL2, GFAP, MAP1LC3C, GSK3B, TREM2, PJVK, CDK5R1, ABL2, USP33, MTM1, SNX5, RUBCN, EEF1A2, ATP13A2, LZTS1, RHEB, SLC38A9, MTMR3, UBQLN4, EIF4G2, EEF1A1, KDR, SREBF2, PRKN, BMF, TLK2, PYCARD, NUPR1, TBK1, ATP6V1C2, ATG7, ATP6V1B1, SCOC, STING1, NOD2, KAT5, NPC1, TMEM150A, CLU, RNF152, ATF6, HMGB1, NRBP2, MT3, TRIM27, HSPB1, FEZ1, HAX1, RIPK2, RRAGD, LAMTOR4, PHF23, LRRK2, MAP3K7, FTL, VPS26B, SCFD1, GSK3A, SYNPO2, TRIM14, MTCL1, SESN3, BECN1, ELAPOR1, TICAM1, AKT1, KDM4A, CPTP, CISD2, ATP6V0E1, MAPK8, LACRT, TPCN1, PRKAG1, ATP6V0B, VPS13D, CHMP4B, ERN1, RETREG1, NEDD4, CASP3, STUB1, TRIM5, SMG1, PLEKHF1, ATG13, DCN, SNCA, MTDH, DRAM1, MAPK15, BNIP3L, CHMP4A, RAB3GAP2, PHB2, OPTN, UBQLN1, EXOC8, DAPK3, RAB7A, PIP4K2B, PRKAB1, DAPK1, BOK, FZD5, TMEM150C, ATP6V1B2, ITPR1, TMEM150B, FYCO1, EIF4G1, TMEM59, FOXK1, MFN2, LAMTOR5, PIK3C2A, DAP, POLDIP2, ATG14, VDAC1, RRAGA, FTH1, IKBKG, CLEC16A, UVRAG, HUWE1, BAD, MCL1, IL4, EPM2A, TSPO, NCOA4, TRIML2, MAPK3, PIP4K2C, ATG5, CDK5, ATG2A, STAT3, CASP1, UFC1, GPR137B, RASIP1

Column: jcav15p1378s2.xlsx-Table_S1-Unnamed_9
Genes (219): CLNK, SYTL4, LRRK2, AGA, CTSV, MAP1LC3A, AP1S1, GNPTAB, ABCB9, LAMTOR1, VAMP7, ATP6V0B, LAMP2, AP3D1, DEF8, CD164, AP3B1, LAT2, SNAPIN, SLC11A2, CTSC, CTSF, ARSB, CLTB, LAT, TCIRG1, ATP10B, CTSA, SYK, CTSH, SPHK2, AP1G1, GAB2, PTGDS, GNPTG, NAGA, BTK, LAMP3, ATP6V1H, ACP5, SNAP23, CD68, BLK, NPC2, ATP6V0A2, SMPD1, FTL, PLEKHM1, SORT1, FES, LAPTM5, IDUA, TMEM106B, CD63, DNASE2, HMOX1, KIT, FUCA1, PIK3C3, SQSTM1, IL13RA2, FOXF1, ADGRE2, FTH1, MANBA, GALC, PTGDR, ARSG, GM2A, LAPTM4B, VPS33B, NAGPA, LGALS9, ARF1, CD84, PIK3CD, ACP2, IL4R, AP4B1, CLN5, GGA2, PSAPL1, IDS, STXBP1, NCOA4, CLN3, FLCN, SNX4, MFSD8, NEU1, PIP4K2A, PDPK1, MAN2B1, ATP6AP1, RAC2, CTSZ, AP4E1, ATP6V0A1, SLC11A1, SORL1, SPAG9, NR4A3, AP4S1, ATP6V0C, GBA1, CTSS, NEDD4, CTSG, CBL, RAB7A, HGS, STXBP2, CHGA, IGF2R, MT3, BLOC1S1, DNASE2B, BORCS5, AP4M1, LAPTM4A, GCC2, SNX16, ATP6V0D1, HEXB, HGSNAT, LIPA, TPP1, ZFYVE16, CLTA, TSLIG3A, ARSA, LYN, SLC17A5, PPT1, PSAP, NDEL1, HYAL1, AP1M2, AP1S3, AP3M1, AP3S1, M6PR, PIP4K2B, ATP6V0A4, LAMP1, BLOC1S2, KXD1, AP3S2, MILR1, GUSB, PLA2G15, RUBCNL, MCOLN1, FGR, ARL8B, CLTCL1, AP1S2, ASAH1, NAPSA, KIF1B, PIP4P1, CTSL, PPT2, RAB3A, MRGPRX2, GGA3, PIK3CG, FER, GATA2, ATP13A2, VAMP8, BORCS6, IL13, GLB1, CTSD, VPS33A, ABCA2, S100A13, CD300A, CLTC, IL4, MAP6, GNS, RAB34, ATP6V0D2, HPS6, NPC1, SCARB2, HSPA8, TFEB, CLU, LGMN, AP1B1, AP3M2, AP1M1, PLEKHM2, CTSO, GGA1, CTSB, CTNS, AP3B2, ENTPD4, GLA, NAGLU, FERRY3, GALNS, CPLX2, HDAC6, UNC13D, CTSE, PLA2G3, SUMF1, VPS4A, SGSH, GAA, MYH9, HEXA, CTSW, CTSK

Column: jcav15p1378s2.xlsx-Table_S1-Unnamed_10
Genes (6): HSPA1A, AIFM1, MIF, RNF146, OGG1, ADPRS

Column: jcav15p1378s2.xlsx-Table_S1-Unnamed_11
Genes (12): RUBCN, MYH14, BECN1, RHOA, RNF146, CDC42, ATG5, CDH1, CTNNA1, ATG7, CYBB, UVRAG

Column: jcav15p1378s2.xlsx-Table_S1-Unnamed_12
Genes (7): MMP1, ELANE, CAMP, SLC8A1, MIA, PADI4, MPO

Column: jcav15p1378s2.xlsx-Table_S1-Unnamed_13
Genes (6): CA9, NFKB1, CHUK, IKBKG, IKBKB, RELA

Column: jcav15p1378s2.xlsx-Table_S2-Table_S2_Identification_of_differentially_expressed_genes_DEGs_by_three_different_algorithms; jcav15p1378s2.xlsx-Table_S2-Unnamed_7; jcav15p1378s2.xlsx-Table_S2-Unnamed_13
Genes (298): KRT18, IRF6, ITGB3, NTRK3, FGF10, NHERF1, ALOXE3, CEACAM5, S100A7, PTGIS, SYTL4, HIC1, NR5A2, CPEB1, FOXA1, CD3E, CHEK2, GSDMC, CDC25A, CCDC178, MNX1, AIRE, PLAU, HTR2B, DCN, RHOB, CTSG, PRF1, TXN, MMP13, GAB2, UBE2C, NTRK1, GCLM, CASP5, CTSC, TP63, PGD, TRIM72, TTPA, MELK, ANXA6, ALOX15, TFR2, NKX2-1, MT1G, MSLN, CASP12, EDA2R, GALNT14, TGFBR3, CTSK, TRIML2, FGF2, MTCL3, CTSS, IFNG, PDGFRA, CDK1, LCN2, TREM2, FOXF1, CPLX2, MIA, UHRF1, C6, AURKA, SPP1, HPRT1, PHLDA2, CDO1, MEF2C, RUFY4, FABP4, SPINK1, ANGPTL2, KCNMA1, CENPF, ELANE, SYK, LPAR1, KIF18A, BAK1, TFAP2A, CLNK, RAC3, CDCP1, AKR1C2, KLHL3, EZH2, SLC2A1, RARRES2, KRT8, F10, CLEC7A, CTSW, ZEB2, MMP2, BCL2, BEX1, HRK, AGTR2, TNFRSF21, MAPK10, NR1D1, AQP8, LEPR, C7, IFI6, CCK, FASLG, DUOX2, HRC, CXCR3, CD38, PTGS2, PDK4, AQP3, CLDN1, HGF, AR, IDH2, AP1M2, SCD, CXCL12, MET, IL19, NGF, HAVCR2, CRIP1, FAIM2, SKP2, SST, PLK1, TIMP3, GNLY, CDH3, GATA2, BIRC5, CDC25C, AKR1C3, KIF20A, MAP6, MAGEA3, TERT, CDCA3, DDIAS, PDX1, ONECUT1, NFATC4, ZBP1, LAMC2, CD274, IL1R1, FOXP3, MYB, TRIM31, BCL2L12, RTKN2, CRYAB, RRM2, MMP3, TNFSF12, ITGB4, AP1S3, SLC7A11, HK2, MIOX, NR4A1, PDGFRB, GRHL2, KDR, CDKN2A, BRCA1, NLRP7, S100A11, TFRC, ATP6V1G2, MAD2L1, GLS2, CDH1, GZMB, SOX2, ATP6V0D2, SFN, CYGB, POU4F1, GRIA3, ENO1, PSAPL1, MYCN, MSX1, PMAIP1, BRSK2, CSF2, TPM1, AKT3, TNF, E2F2, CAMP, NQO1, PTHLH, G0S2, PYGM, CTSE, TUBB3, MS4A15, IL1A, NOS3, PTPN6, GPSM1, LAMB3, SFRP1, IL17A, IGF1, SPIB, ITGA2, MMP9, CD27, BCL2L14, ADRA1A, ITPR1, CLU, HMGA1, ENPP2, IL1B, BIK, MYH14, ADAMTSL1, VNN1, RPS6KA1, ROR1, ITGA3, TNIP3, KLF2, NLRP2, CYP1B1, FANCD2, CEACAM6, ITGA8, BIRC3, LMO3, MMP11, VAMP8, IL37, CDC7, CYBB, DDR2, CDX2, MUC4, CDKN3, SERPINB5, TNFSF10, PTGDR, PBK, FGFR1, TAGLN, LIFR, TP73, BRCA2, INHBA, CA9, CCDC80, IFI27, KRT14, EPO, PTGDS, ATP6V0A4, BCL2L10, BCL2A1, AQP5, CD70, NOG, HELLS, PAK3, LRRK2, MMP1, BUB1, GGCT, CTSV, E2F1, BST2, AIM2, IDO1, SRPX, LCK, FZD9, TNFRSF12A, SUV39H1, LAMP3, RAC2, NR4A3, ZEB1, SYNPO2, CXCL8, IKZF3, PCNA, NTF3
